Paper: PMC8977850
Source: Rummagene, which extracts columns of genes from supplementary tables. Genes are given as human symbols even where the study used another organism, and not in the table's order.

Column: fcvm-09-841032.nxml--Gene_orientation
Genes (6): F12 FGF21 FRMD5 IL38 PEAR1 PSORS1C1
